Paper: PMC6821022
Source: Rummagene, which extracts columns of genes from supplementary tables. Genes are given as human symbols even where the study used another organism, and not in the table's order.

Column: 12014_2019_9257_MOESM1_ESM.xlsx-All_Protein_scores-Unnamed_0
Caption: Tissue specimens were obtained from surgical resections of 9 patients (Additional file **1**)  Additional file 1. Mass spectrometry data reports for iCCA and NCT samples
Genes (55): AMBP, ANGPTL6, ANXA4, ANXA7, BGN, COL12A1, COL14A1, COL1A1, COL1A2, COL21A1, COL3A1, COL4A1, COL4A2, COL5A1, COL5A2, COL6A1, COL6A2, COL6A3, CXCL12, DPT, EFEMP1, ELANE, ELN, EMILIN1, FBLN5, FBN1, FGA, FGB, FGG, FN1, HRG, HSPG2, INHBE, LAMA5, LAMB2, LAMC1, LGALS4, LUM, MFAP2, MFAP4, MFAP5, MUC2, MUC5B, NPNT, POSTN, PRELP, PRG2, PRG4, SRPX, TGFBI, TGM2, TIMP3, VCAN, VTN, WNT10A
